Paper: PMC3290818
Gene lists read by software from the paper's tables and supplementary files (Rummagene). Names were converted to human gene symbols, whatever the organism studied; row order is not kept.

Column: CRP2012-121237.nxml--TLR
Caption: that is presented [16]. The exogenous TLR ligands can be subdivided into 3 groups (**Table 1**)  Exogenous/endogenous ligands and antagonists of TLRs; n.d.: not discoveredTLR1/TLR2TLR2/TLR6TLR3TLR4TLR5TLR7TLR8TLR9TLR11TLR10, 12, 13
Genes (6): TLR3 TLR4 TLR5 TLR7 TLR8 TLR9
